Paper: PMC9806110 (part 4 of 5)
Source: Rummagene, which extracts columns of genes from supplementary tables. Genes are given as human symbols even where the study used another organism, and not in the table's order.

Column: 41413_2022_233_MOESM11_ESM.xlsx-OSC_vs_OB_revise-Supplementary_Table_4_Different_genes_list_of_CSC_vs_Osteoblast
Caption: cells overexpressed SPP1 and SERPINA1 genes related to tumor progression (Fig. 2h and Table **S4**)  Supplementary Table 4
Genes (1001): CAV2, SPARCL1, LRPAP1, FOXP1, SNRPE, SDF2L1, EIF4A1, CARHSP1, RHEB, RSU1, FTH1, SF3B6, IFI6, PSMB8, ATP5MC1, CTSK, OGN, COL1A2, DPT, SOCS3, NICOL1, DNPH1, BGN, IFI16, CFDP1, DDX46, UBE2L3, MRFAP1, CCT6A, SSR3, NDUFA12, COX4I2, TXN, ARF6, GSN, SERPINE2, MAGED1, PSMB9, TMEM14B, ZNHIT1, VDAC2, TMA7, SELENOW, FKBP8, VAMP2, SARAF, NR4A1, CYC1, CENPF, LARP6, ACTR3, ACTG1, HIF1A, ANXA1, TMED3, CNIH4, TKT, CHMP5, HSBP1, TMED2, CTHRC1, MPHOSPH8, COPS6, AHNAK, KRT10, MYL6, CCL3L1, RASD1, CCN1, CISD1, CALM2, IER3IP1, PTP4A2, NDUFV2, SEC31A, DPM3, HSD17B10, KIF5B, COL4A2, ARPC5, NKTR, DYNC1I2, TMEM14A, HMGN1, TMEM59, EIF4EBP1, CENPV, ARF4, EDNRA, EIF3F, CAPZA2, COX8A, SOD3, CLK1, FKBP7, SPTSSA, H2AJ, RGS10, PRPSAP2, RGS16, WDR83OS, PPDPF, TMEM119, ESF1, TXNIP, DYNC1H1, PMP22, LAMA4, COXFA4L2, SNAI2, MZT2B, CLNS1A, ELOC, NELFE, ATP5F1D, COL4A1, RANBP1, BASP1, HSPG2, TNC, UQCRFS1, TRA2B, APOE, ID4, C1QA, RARRES2, PABPC1, P3H1, IFITM1, VPS28, TECR, VCAN, RBM25, HLA-C, U2SURP, SERP1, CYBA, FAM162A, PRRX1, CALM3, DUSP1, RAB7A, FAM133B, COX7A1, EBF1, AURKAIP1, KNOP1, TPM2, MT1G, METAP2, CWC15, RCN3, COX6A1, NDUFS6, SPATS2L, PSMB2, ROMO1, GSTO1, CLEC11A, SAR1A, CKS2, SELENOH, LHFPL6, HNRNPC, GABARAPL2, SLC25A5, ANAPC11, TUFM, ASAH1, RCN1, UBE2N, ARGLU1, FKBP2, S100A8, PNRC1, ANXA6, CRIP2, PTGES3, PRSS23, HNRNPR, PHB2, RGS3, ARL2, PDLIM1, CRYAB, LMNA, TPPP3, COX5B, ACTN1, CCDC80, MGP, NFKBIA, ATP6V0B, NACA, SEC62, PCBP1, SOD1, TUBA1C, PPIB, ATP5MJ, BTF3, ZSWIM7, SCP2, BCLAF1, EIF5, COX7C, TUBB, ATP5ME, IFT25, MFGE8, GNAI2, BANF1, CLU, DDX18, SUMF2, SNRPD2, NDUFB1, VAPA, H2AC6, PSME1, B2M, PPP3CA, RAB1A, ELOB, TFPI, PHF14, CSNK1A1, MCAM, PLEKHA5, CEBPB, SDC2, COX17, PRKAR1A, NDUFA1, ATP1A1, SMIM7, TMSB4X, ITGB1, GUK1, PLOD1, NR2F2, MORF4L1, STMN1, WIPI2, HMGB2, PARK7, COL6A1, KRTCAP2, SMIM26, LITAF, MT1F, PPIA, NDUFAF8, NME4, THBS1, TALDO1, UQCRB, C11orf96, GRN, PCOLCE, THRAP3, PHGDH, PFN1, HSPA1A, ID2, TSC22D1, VPS29, COXFA4, RTN4, MAGED2, JUND, NDUFS8, UBE2B, CHD9, ADI1, PPP1R14A, UXT, PRDX5, UFC1, CAST, PMVK, RSRP1, SNRPD1, DGUOK, TTC3, SNX3, FIS1, PCLAF, PIN1, MARCKSL1, SELENOM, PRP4K, COL5A1, HMGN3, FGFR1, CD9, TRAPPC2L, LARP7, POP4, CDKN2A, ENY2, UBC, CST3, GSTK1, PHB1, ZFP36, ATP5MC2, NUCKS1, CBX3, PTMS, PHLDA2, C12orf57, CD74, CHCHD10, PRDX4, PFDN5, PLD3, PGK1, LMAN2, MICOS13, ATP5IF1, HLA-A, SH3BGRL, SYF2, H1-2, ARID5B, CD81, TAGLN2, ZRANB2, PSMB1, CD59, ATP6V0E1, MT2A, CCL4, POLR2G, NDUFS7, MAP1B, LSM4, ZFP36L1, SNRPF, FN1, CCDC102B, MYH9, UQCRC1, ARHGDIB, SYPL1, NPM1, NFIC, ENSA, SELENOS, DRG2, RNF7, GNG11, VDAC1, ATP5PF, DSTN, CPE, GSTP1, PSMD4, C1S, NOTCH3, TPR, S100A6, LY96, CCL4L2, TUBA1A, RWDD1, WASF2, TIMP3, THY1, ITM2B, AKR1A1, ANAPC16, CYSTM1, PSMB4, RBX1, BZW1, CYB5R3, XBP1, ATP5PD, POLR2J, DNAJB6, ATP6V1G1, LGALS3, CADM1, NDUFV1, SRSF7, KCNJ8, TOMM20, NCOR1, RBM8A, HNRNPDL, PTMA, SERPING1, LAPTM4B, GNL1, ZFHX4, IER3, ATOX1, APRT, C1orf54, MARCKS, MT1E, SUMO1, MMP2, GMFG, PPP1R14B, USP16, ARPC2, CDH11, RBMX, CD63, RGCC, RSL1D1, CIB1, YPEL3, EEF1A1, COX5A, FILIP1L, HMGN2, TLN1, DNAJA1, FABP5, GDI2, HSPA8, SNU13, PPP1R12A, ACAN, HIKESHI, SMDT1, CANX, CCT3, IFITM5, COX6C, NDUFB10, UACA, EMILIN1, TMCO1, SAT1, NEDD8, PNN, SLTM, C1QB, TUBA1B, TMBIM4, PDGFRB, MANF, CA2, CDC42SE1, HNRNPH1, NDUFB2, PRDX6, TCEAL8, UBE2S, TYMP, CAPZB, PFDN4, TMEM208, MT1M, MCL1, TRAPPC1, SMOC2, EIF4G2, KLF6, H1-10, SELENOP, NME1, CAVIN1, AIF1, PTH1R, EIF5B, NDUFA8, AUP1, DBI, FKBP10, TLE4, MSN, COL11A1, NNMT, PRR13, PTN, TGFBI, LPP, BSG, CCT8, CD24, MORF4L2, TSPO, AP2S1, TMED9, FCER1G, ARL6IP1, OAZ2, SCAF11, MZT2A, MYLK, GADD45B, COX7A2L, SPARC, LMAN1, DNAJC15, MYL9, TCEAL9, NUPR1, EEF2, EIF3D, TAX1BP1, EIF1AX, ATP5F1B, SERBP1, LAPTM4A, BST2, MYL12B, SRM, COMMD6, RAB31, YIF1A, CXCL2, CCT4, P4HB, C1QBP, PALLD, GTF2A2, SRSF10, EIF3I, VAMP5, NDUFB11, CAP1, IAH1, DCXR, CUTA, PDCD5, HAPLN1, NASP, JAK1, EIF3M, SEC61B, PHLDA1, CTSL, SELENOF, NDUFB6, TOP2A, ACP5, LTAP1, MRC2, CAPZA1, LSM8, IGFBP5, MLF2, ISG15, MESD, TRA2A, CD99, FOS, SRPX, MGST3, EIF3K, TMSB10, CDC37, RAD23A, DDX5, LY6K, ZCRB1, PGAM1, IGFBP4, ATP5MG, SPCS2, KDELR2, CD320, CEBPD, RRBP1, COX7B, HAX1, TAF1D, HES1, TPM1, OCIAD1, LSM5, HNRNPF, PSME2, EIF4A3, JPT1, SERPINH1, NDUFS4, SELENOK, HNRNPM, H2AZ2, ACTA2, LDHB, MDFI, POMP, TIMM8B, MMP9, PRDX2, URI1, ID1, ARF1, PDLIM7, HSPA1B, ALKBH5, NDUFV3, CTSD, PPP1CB, FSCN1, SFPQ, AKAP9, MAP1LC3B, COPS3, ATF3, DST, TCEA1, S100A13, CENPX, SPCS1, PRELP, ARLN, CFH, MMADHC, ANXA5, CSTB, AAMDC, REX1BD, EDF1, NDUFB4, C1orf56, LY6E, AEBP1, ZEB2, PLAC9, HNRNPA1, PYCR1, VIM, MAGOH, MYO15A, CTSZ, SNX6, EPS8, SKP1, COL1A1, CIRBP, HMGB1, MYDGF, SON, MTDH, LGALS3BP, ATP5F1E, RSF1, CALD1, PPP1R15A, MCRIP1, MDH2, SRP9, CALM1, HLA-DRB1, IMPDH2, SEC11A, GOLIM4, AP3S1, PSMB5, S100A10, EID1, COL12A1, ANP32B, C1R, HLA-E, HLA-DPA1, FRZB, HSPA5, ACP1, CCT7, PSMA2, COL6A2, NUCB2, RUNX2, SEC22B, KDELR1, SULF1, GLO1, MXRA8, TUBB4B, TPM4, LUC7L3, H3-3B, MT1X, GJA1, OSTC, POLR2E, SRSF2, TMEM50A, IFI27, REXO2, HM13, DDIT4, ID3, NSMCE1, IFITM2, COX14, UBA1, UBE2V2, LSP1, PKM, COL3A1, SERPINA1, TMEM256, NOP53, CSRP2, YWHAZ, EIF4E, DAZAP2, PDIA6, HSPH1, INAFM1, YWHAQ, SUMO3, TPI1, FUS, TAGLN, NSD3, EIF3H, TPM3, UBXN1, MYL12A, EEF1D, NDUFC2, FKBP1A, RNASEH2C, TIMP1, ILK, SSR4, JUN, SLC25A3, RNASE1, CTSC, ARHGAP15, YWHAB, SOX4, PNKD, SP100, HBA2, RHOA, COX6B1, GSTA1, MTIF3, IBSP, EPAS1, SLC25A6, SSR2, ENAH, NAA38, ANXA2, COX20, TCF4, FKBP3, PET100, HLA-B, OAZ1, MYC, WSB1, CKB, H2AZ1, PSMA7, LAMTOR5, EEF1B2, CCT2, EGR1, TRIR, BTG1, UGCG, CCN2, TXNDC17, BRD2, ARPC3, TAX1BP3, GNAS, EIF3L, MMP13, CSNK2B, TAF7, NDUFC1, POSTN, GTF3A, CAV1, ATP5PB, HES4, LDHA, DDOST, RAB13, OST4, PTEN, PDGFA, HERPUD1, CHMP4B, NUDT1, VKORC1, GPX4, RER1, DDX24, TMEM14C, UQCR10, OLFML2B, SPP1, PRRC2C, POLR1D, NDUFS5, ETFB, MEF2C, GABARAP, DYNLT1, UQCR11, UQCRH, RNH1, COPE, ISCU, ESD, TMEM165, TIMM13, JTB, CMTM6, AIMP1, S100A9, SDCBP, COX4I1, BCAP31, H4C3, CCT5, MYO1B, RPS19BP1, FLOT1, NDFIP1, LSM3, UBB, RAN, HLA-DRA, FLNA, COPS9, RAB2A, LSM2, HNRNPU, UQCRC2, SLC16A3, ATP5PO, PSMG3, EIF3E, ALPL, TNRC6B, DYNLL1, MDH1, NDUFA2, ALKBH7, MAFB, CHN1, LSM7, BAX, SRI, RAP1B, NIFK, CHCHD2, YWHAE, RBIS, PSMB7, FRG1, SERPINF1, ATP5MK, PTGDS, CKS1B, PAIP2, CAVIN3, COL6A3, A2M, ATP5F1A, ATRX, SLC2A3, PGF, CALR, HBB, HMG20B, COA4, NSRP1, HSPE1, TMEM230, PSMA4, MMP14, MIF, ENO1, SRSF11, TOMM7, NOP56, TRMT112, SIVA1, ENG, S100A4, CRIP1, SSNA1, CIAO2B, ITGA1, DNAJB1, NAP1L1, CHURC1, BRI3, YBX3, TERF2IP, TNFAIP6, SNRPB, CD44, SRGN, EIF3G, LEPROT, DDT, RGS5, SF3B2, CDC42, NDUFB8, ARHGDIA, PDIA3, WTAP, PFDN2, SBDS, NAMPT, RALY, CCDC85B, GAPDH, FSTL1, NUDC, RAC1, GHITM, IDH2, CD151, COTL1, FAM174C, CD164, PDCD6, TINAGL1, RPN2, RTF1, CCL3, PCBP2, FAU, SSB, CTNNB1, TYROBP, FOSB, EVA1B, OS9, NDUFA5, SNRPD3, VMP1, EIF5A, PSMC3, JUNB, COX7A2, CTSA, LUM, DRAP1, TMEM259, CXCL8, COL16A1, RNF181, ADIRF, PRDX1, RTRAF, ATP5MC3, SELENOT, APP, RSRC2, CHLSN, IGFBP7, ABCF1, IFI27L2, FDPS, HSP90AA1, GADD45GIP1, ILF2, PLXDC1, BLOC1S1, COL18A1, COPZ2, STOM, PCNP, NDUFS3, YBX1, SAP18, MDK, YWHAH, NDUFB9, METTL26, NSA2, AXL, NAA10, CNN3, NUCLEOLIN, EIF1, DCN, ZNF706, APEX1, KRT18, NDUFB7, HSPB1, UBXN4, C19orf53, IFITM3, ACTB

Column: 41413_2022_233_MOESM15_ESM.xlsx-BMSC_VS_Chondrocyte-Supplementary_Table_8_Different_genes_list_of_BMSC_vs_Chondrocyte
Caption: Supplementary Table 8
Genes (2216): PFN2, HACD3, KCNMA1, RACK1, PPIG, ZNF385D, ECH1, CDON, EIF4A2, NFE2L2, CRYAB, HNRNPUL1, TXNDC17, VPS29, PKD2, NDUFS5, TOB1, WWTR1, STMN1, NDUFS2, HLA-DPA1, SBDS, TP53I13, JUND, NAP1L1, GPX8, WDR43, CAP1, MZT1, SGCB, GEM, PSMB1, ENPP1, NDUFB5, SUPT16H, TOP2A, AMTN, SNTB2, SGCD, SOCS3, MZT2A, SNRPB, BEX3, NDUFV2, DDX39A, VEGFA, GANAB, ANAPC15, RBMX, S100B, CKAP2, MACROH2A1, RPN1, GPX4, RBM17, CRIM1, EPS8, SMC4, BNIP2, TMEM208, AHCY, MAP3K8, PCLAF, YY1, ZFYVE21, TRAPPC3, TMEM256, NUTF2, PCMT1, URM1, SNRNP70, ADIRF, EIF5A, ILF2, PSMC3, YIF1A, PRNP, VAMP8, LRRFIP2, POLR2F, LMAN1, CAMTA1, PPP2R5C, EIF5B, CHD4, CGRRF1, CLK1, TCEAL1, POLR1F, AMD1, NDUFB2, CNPY2, LRRC75A, TXNDC12, PSMA1, LXN, GPX1, NCKAP1, FXYD5, ATP6V1D, TMEM167A, MIDEAS, ZNF706, BRI3, AKR1C1, HECTD1, ATF3, SUGT1, COL11A1, SLC25A5, EEF1D, HAX1, SYNJ2BP, CAPRIN1, SPATS2L, DARS1, CCDC85B, CCT5, TMSB10, HOXC9, RSF1, ARID4B, RAC2, RBP4, GCSH, ARL3, VCP, SNAP23, RAB7A, CAPNS1, PTMS, UGP2, HCST, STK17B, KRCC1, ATP1A1, MPZL1, IFT57, PHB1, KLF3, FCGRT, NDUFS6, MAF, TMED3, NAA50, RSRC2, PSMD8, HOXB7, PNRC2, ID1, ETFB, JUNB, KMT2E, AFG3L2, FBXO2, MEAF6, TAX1BP3, ELF2, CSNK1A1, ITGAV, EZR, HNRNPAB, SELENOT, SGK1, CD109, NDUFB6, LUM, CCDC80, CDV3, PKM, BTF3, METAP2, NUDT3, CYBRD1, EIF3J, MT1E, COA8, LAMTOR5, MYC, MORF4L2, MFGE8, TMEM50A, ARPC5L, TOR1AIP2, DNAJA1, IGFBP5, PSMD13, TAB2, TMEM59, THOC7, MCM4, SPPL2A, PSMC5, BABAM1, LAP3, TOMM5, VDAC2, MPHOSPH8, RPF2, SOX5, MDH1, SLTM, S100A1, CCT3, C2orf76, N4BP2L2, U2SURP, DTWD1, ETS1, PAPSS1, RNF11, FAM50A, EXOSC8, TXNDC15, DCN, ELOC, ACTB, RCN3, ATL3, SNRPG, UFL1, LAPTM5, SYNCRIP, COL3A1, PAICS, PRELID1, PSMA4, SAV1, REEP3, CHURC1, IBTK, XRN2, LAPTM4A, UBE2M, TGFBR2, VIM, COXFA4L2, PPP1R14C, COX20, FLOT1, BRIX1, LIMS1, PTP4A1, SEC31A, CCDC124, TNC, PDHB, TIMM17B, REXO2, GNG11, CCDC47, PHPT1, EDIL3, TBPL1, GADD45B, PFDN6, VWA1, EIF3K, VPS35L, H1-3, ALAD, ACKR3, HBD, BDP1, ASPN, ASH1L, TM7SF3, TIMP2, PPP2R5E, UBE2W, LOX, ACTN1, DSTN, PDLIM2, PPIC, RHOC, HIKESHI, HNRNPF, SNU13, CIRSR, BID, ERH, KLF13, MAPRE1, IL1R1, RPN2, PRDX6, PWP1, PPA2, GNB1, PSIP1, ERGIC1, LARP7, OST4, BZW1, SERF2, WASHC3, STRAP, CHID1, NMI, CPE, PCOLCE2, RPAIN, CD81, NOP56, TPST1, SLC5A3, RSU1, ATP6V0D1, ERRFI1, GYPC, FUBP1, COMMD6, TM9SF2, MYL6, ARFGAP3, STOML2, MED10, FNBP4, ALDH1A1, SMIM7, YME1L1, TNFRSF1A, TMEM9, LRP10, SQSTM1, ABCE1, MED21, PYURF, ITM2C, HNRNPA1, S100A12, ZNF277, ZFAND6, TM4SF1, CAT, AUTS2, P4HB, UAP1, CDT1, HMGB3, CNMD, BRD4, CNIH4, MKKS, CISD2, AURKAIP1, GLUL, YAP1, PCOLCE, HNRNPD, CLMP, SMIM19, PFDN5, CA1, PFKFB3, PXDN, FBL, PCBP2, INHBA, EIF5, COMP, CDKN1C, ELF1, PTGES3, AZU1, PLEKHA1, ID2, HMGB1, CNIH1, MAGED2, EIF3A, LHFPL6, MLEC, NEMF, BCAT1, CHAD, PPP1CB, POLR2C, SRSF10, RFTN2, AIF1, ECHS1, MIDN, CANX, HNRNPH3, TCF7L2, NAGK, SMC2, ARLN, FRG1, SAR1A, TMEM165, TMEM14A, DDX46, TBL1XR1, AP2M1, SNRPD3, PIP4K2A, SUPT4H1, CISD1, TRAPPC1, CD47, ZFHX3, AKR7A2, HSP90AB1, DYNC1I2, FAAP20, TIMMDC1, CLIC3, NDUFA5, SNX5, TWSG1, PHKG1, DNAJC9, NAA38, LY96, RNASEH2C, UBE2A, GNL3, ATP6V1F, KRTCAP2, CXCL8, ANKRD10, TKT, UQCRH, UQCRB, ARPP19, FGFR1, EFEMP2, PLEC, SNRPD2, KLF1, NOP58, HNRNPA2B1, VPS35, SF3B5, C14orf119, MANF, DERL1, OS9, ISCA1, CFL1, CREB5, HNRNPU, UBXN4, ACLY, COLGALT2, ATP5MC3, ST13, TMX1, MYO10, PPCS, CPEB4, EIF1AY, COXFA4, H3-3A, SRRM2, CTDNEP1, TMPO, TMEM248, PET100, SSR1, PSMC6, CDC37, LSM3, TMEM87A, RIN2, ANK3, NDUFB11, LAGE3, FGFRL1, CCDC59, SESTD1, HSD17B11, MPC1, ATP5ME, BPTF, UPF3A, PDLIM7, AK4, ITPRIPL2, TGFBI, SCAND1, BLVRB, MKI67, IL6ST, SUMO1, DAZAP1, DDX17, RUNX1, BBLN, PPP1CC, ANXA5, GNG5, CXCL2, TERF2IP, FNTA, YWHAZ, POLR2H, C1QBP, OSMR, OAZ1, UQCRFS1, TMA16, ELAVL1, ANAPC13, TIMP3, TMBIM4, ADIPOR1, METTL5, EMP3, COL10A1, AHI1, RNF13, SNRPE, CNOT7, COX7C, MMP3, PRDX3, IL13RA1, PSMB6, CCT4, CBX5, SERINC3, TCEAL4, ANK1, NUDC, EIF4B, PTMA, PRSS23, ATP5F1C, ATG3, PHB2, HMGB2, DERL2, MIMS2, CCN2, GSTP1, NDUFA12, SMOC1, SF1, PAFAH1B3, H4C3, PABPC4, HPRT1, SLC36A4, PKN2, GALNT1, RGS3, PAXX, H3-3B, DDX1, BAG3, ARF1, GAPDH, MGMT, SPN, TMEM243, LCP1, UBE2E1, TRA2B, SLC16A3, ZEB2, COTL1, PRDX5, SNRNP40, ECRG4, CSGALNACT1, NIFK, NDUFA8, GTF3C6, TNXB, CHD1, DDX21, ITM2B, ATP2B1, ADI1, ATXN10, ACTR3, ACTR2, SNX6, RUVBL1, PSMB4, SERTAD2, COL5A1, SELENOW, HSBP1, UBE2R2, CLNS1A, SFPQ, TPM3, COPS3, TRA2A, CDC37L1, CKLF, NSRP1, FRA10AC1, IFI27L2, TMED4, WASF2, PSMB3, TIMM8B, FAM177A1, FNDC3B, KDELR2, CLTC, NDUFAF3, ADAMTS5, CCPG1, SLBP, OMD, TNFAIP6, MYL6B, EGFL7, ZFAND2A, CSNK2B, ANP32A, PAIP1, CDK6, ACAA2, ATP5F1D, PDPN, STUB1, SPCS2, BOLA3, CSTB, GAS1, CA2, CD46, CMC2, ARL6IP4, MYL12B, HSPA2, CCNDBP1, RHEB, RER1, UQCR11, WASHC4, CPNE3, TRAM1, COX5B, CDK2AP1, NME3, RAB1A, MAGEH1, ANKRD28, PPIH, USP47, GLRX3, CDC50A, NDUFS3, CCNI, NME1, CFH, POLE3, ANGPTL2, CRIP2, PSMD12, POMP, ATRAID, OLA1, RSRC1, POLR2L, ANP32B, KIF20B, PDIA3, SDF2L1, NIPSNAP2, MIS18BP1, PNRC1, TM9SF3, PPIB, FKBP8, TMEM60, METTL26, SUSD5, SNRNP27, RPA3, MT1F, NDUFA11, ROCK1, COPRS, SSR3, ARPC3, COPS9, CAVIN3, GOLIM4, MAP3K2, FKBP3, C1R, PGM1, SCRG1, PLA2G2A, MTCH2, PHF14, TNFRSF10D, NDUFB8, SAP18, CENPF, SELENOS, CCDC25, YBX1, HDHD3, GET1, MIA, CHI3L2, KLF4, ADRM1, SPOCK1, KPNB1, COPG1, BRK1, PNMT, PSMG1, HIGD1A, EMC4, TREM1, KIAA0040, SERPINB1, NUDT4, CHST3, SCPEP1, ARMCX3, KLF2, WWP2, SKI, DHRS4, NDUFB1, SAR1B, LBR, SDHA, HMGN3, EVA1B, ATP5PD, FXR1, HSD17B10, CCDC90B, HSP90B1, EIF3E, DYNLL1, SRI, ARL5A, RBM25, CBX3, PSMD6, CCT7, TAX1BP1, TCEA1, TPR, SUMO2, FOXC1, DUT, MAZ, ARL2, DRAP1, APOBEC3C, CTTN, LAMTOR4, BAD, CD58, CDK2AP2, EIF3H, PPP4R2, FKBP10, EPRS1, ARL1, GABARAPL2, NME4, COL9A3, LARS1, PPHLN1, NFKBIZ, TMEM109, APOC1, HSD3B7, CNOT9, ARL6IP5, IER3IP1, MYO9A, EMC2, ILF3, PFDN1, TMBIM6, TIMM10, SLC16A7, TFRC, NDUFB9, PRDX2, RAN, IDS, CST3, UBXN1, DHX15, RHOB, NMB, PPIA, NRP2, COX6B1, DEFB1, ELOB, PDLIM4, ALYREF, PRG4, RCAN1, SMIM26, GPI, RAD23B, TCEAL9, LSM7, PSMD9, PMP22, CD55, FRMD4B, ITGA5, TMED10, VKORC1, MAPK1IP1L, DPYSL2, C1S, RHOA, PTTG1IP, ATOX1, CMPK1, RCN2, HNRNPR, DNPH1, B2M, SNRPD1, RBM8A, FXYD1, EID1, SSR4, DNAJB1, CEP57, TXNL4A, NDUFA9, GBE1, CREG1, BAZ1A, UBTF, ZIC1, KDM7A, EIF3L, CERS2, ZNRD2, DPH3, ANAPC16, TCF25, FIBIN, CTSD, IBSP, DCAF13, ALDOA, HAPLN1, ATP5MC2, KDELR1, TCF4, RAB31, C11orf96, MIF, PRRX1, TNS1, AKAP13, COPZ1, PIGK, SMCO4, SMOC2, HDGF, S100A8, SUMO3, CD59, PRKRA, SLC39A1, SCIN, GSPT1, UBE2K, ACVR1, ACTG1, TAF9, TSC22D3, RABAC1, HSPD1, GFPT2, PROCR, BIRC2, CCSER2, LY6E, FHL1, TRIR, AKAP9, HBA2, NOTCH2, APEX1, CMTM6, C11orf58, EIF3F, MED28, PUF60, HLA-DPB1, VPS28, SERPINE2, UBE2Q2, HNRNPDL, FAM89A, CD99, EML1, KHDRBS1, LYAR, IMP3, FOSL2, COL6A3, FAM174A, SDC2, EIF3B, LMO2, MAP2K2, SELENOM, B3GAT3, CYB5R3, RERG, HNRNPH2, CHP1, DDIT4L, PDIA4, IST1, SLC26A2, CWC15, A2M, GJA1, HBQ1, ATP6V0B, ISLR, TAF7, NDUFA13, TCEAL8, ZBTB7A, ELANE, GLRX, METTL9, MINPP1, STT3B, TMEM43, PIGT, SRGN, RBIS, HSPA8, NPDC1, PPT1, LSM1, EEF1A1, SPAG16, IFITM2, ANXA4, MYADM, SNX17, PLAUR, ZNF22, CD9, GPX3, BCAS2, NDUFA1, GTF2I, DIXDC1, EIF3D, TPRKB, UQCRC2, NFATC2, NDUFAF2, CSDE1, DHFR, UBE2C, CAPZA2, NAE1, FLNA, LSM6, UBE2B, SCAF11, ELOVL5, RHOBTB3, PSMB5, SRSF3, DNAJB9, HCFC1R1, TUFM, TAPBP, CKAP4, MSN, BANF1, NICOL1, CALM2, SPP1, PDCD2, ETF1, MDH2, PRKAR2B, CSPG4, OGN, FBXO9, GLRX5, ANKRD37, CCT2, SSR2, LTBP1, RRP7A, RBBP7, NBEAL1, PTGES, CUTA, PSME1, POLR2J3, CKS1B, PSMA3, TPGS1, REEP5, HADHA, ITFG1, HSPA9, ZFP36L1, HEXA, TMEM14C, EEF2, NDFIP1, SNRPC, PTPN12, ATAD5, HNRNPH1, PAPSS2, PPP1CA, JAGN1, LPP, ABL2, PLOD2, ACADM, GNAS, RAB21, SRSF1, ADAMTS6, MEA1, DHX36, CCNL1, XPO1, CYC1, ECI2, IMPDH2, COX16, BHLHE40, MAGED1, NDUFV1, ITM2A, MCL1, FKBP1A, PRKAR1A, CNPY3, PTBP1, TECR, ALKBH7, CCND2, IGFBP7, SNRPN, RPA2, PRPF40A, SNRPF, COX7A1, DCTD, SNX2, RFC1, ZNF207, OAT, SNF8, NSA2, PPP1R15A, HMBS, NFIC, BUB3, MED31, NDUFA10, BAMBI, PGAM1, XRCC6, NBDY, PPP1R7, PFKP, TIMM17A, G3BP2, PPP4C, SERPING1, CDK4, OSTC, NACA, PON2, CCDC14, WTAP, AHCYL1, ASPM, CXCR4, SDF4, TMED2, THOC2, PPP1R14B, EPB41L2, ARCN1, ATP5F1A, SERPINH1, EIF4E2, CAV2, AEBP1, FKBP11, FN1, SPRYD7, POLD2, GNB2, HSPH1, MICA, S100A4, FAM174C, CDC26, CALD1, PARP1, SYNGR1, CCT6A, LITAF, POLR1D, TLN1, HES1, BBIP1, MAT2B, FXYD6, SLC39A3, FAP, PSMB7, SERTAD1, PTPMT1, BCAP29, PGLS, BAX, CRTAP, C1orf56, GADD45A, COX4I1, BAG1, STAU1, MTMR2, FSTL1, ASPH, GPRC5C, PPA1, EDF1, CDC20, SERPINA1, DST, C1orf21, MEF2A, PPP2CA, PLSCR1, SEC22B, PLAGL1, GRPEL1, SS18L2, HEBP1, SAT1, NUDT5, ADSL, LRRC59, NOP53, GTF3A, CTSK, GOLM1, TEX264, NT5E, TSC22D1, PTEN, COPE, PMPCB, HERPUD1, TMCO1, SEC61A1, GSTO1, PDGFD, LEPROT, ATF4, RTF2, CALM3, TMEM179B, PCYOX1, TAF1D, CREBRF, NPM1, ARHGDIB, MRC2, CD74, PSMA2, TOMM22, TXNDC9, PSD3, UQCRQ, YIPF5, GLO1, RAD21, PIGP, SSPN, CD36, TRIM4, CCNA2, TUBA1C, ODAD3, SUB1, ACAT1, PERP, TSN, IDH2, ACSL3, TMEM230, HTRA1, CENPM, PLAC9, RSRP1, COX8A, PHLDA2, THRAP3, TFAM, IK, IFT25, RNPS1, NRDC, ARMC10, HSP90AA1, SRP14, SMIM30, IFI16, TMEM126A, FAM114A1, UBE2L3, SCCPDH, OFD1, APOE, HNRNPL, PDGFRA, HDDC2, PAIP2, JUN, COPZ2, SLC3A2, SPINT2, PRPF8, CNBP, ARF6, TPGS2, GAR1, CTSZ, NEDD8, HINT2, C6orf62, PDLIM5, NUCLEOLIN, MICOS13, NDUFAF8, FBXO7, VOPP1, NR4A1, UCP2, CCL4, PSMA5, NT5C, MT2A, DHX29, HSPA6, GCC2, GRN, APPL1, PODNL1, HSD17B4, NUCB2, USO1, DDR2, ECM2, CCT8, S100A13, CLTA, YWHAB, BNIP3L, HBM, EEF1E1, RAB5C, HLA-DRA, AKR1C3, MZT2B, COL2A1, ARL4A, MEF2C, PTP4A2, NFKBIA, GFPT1, EEF1B2, TRPS1, ENO1, CHPF, BLOC1S2, CDC42, ANXA2, KIF5B, PCNP, MCM7, PITHD1, DEK, SERPINB6, TTC1, PTTG1, SYF2, INSIG1, IRF2BP2, MPC2, CD82, TST, LAG3, IQGAP1, DYNLT3, ATP1B3, GNG12, H1-10, TRIM28, PAM, HSPG2, AK2, SCARA3, STEAP1, PABPC1, CLEC11A, STEAP2, SIVA1, GGNBP2, DDX18, C5orf15, SRSF4, NME2, RABGGTB, PGRMC1, FMOD, PPP3CA, EGR1, FKBP5, BTF3L4, PSMD2, UQCC2, ATP6V1G1, DHX9, FABP5, POLR2G, TMED9, C9orf78, ATP6V0E1, PA2G4, RTRAF, UQCC3, MAD2L1, DENND10, RTL8C, ATP2B4, RAB18, PRMT1, PHLDA1, CAMLG, ZNF644, AREG, CNRIP1, ID3, RAB5IF, TLE5, LDHA, PRKDC, LSP1, STK38L, CCNH, UBE2I, DNAJC8, NTMT1, PDIA6, ADAMTS2, ESF1, SERPINA5, PPM1G, TCEAL3, NFU1, UQCRC1, ELL2, SEC61G, XYLT1, TPPP3, PDE4DIP, TSPAN4, RNF145, CAPN2, NUDCD2, ZBTB20, PARK7, EIF3I, SRSF5, TSPAN2, ADK, TNFRSF12A, TFG, ETFA, EGLN1, LTA4H, SNAI2, DAD1, CHMP4A, PUM1, BMP2, COL1A2, UBE2N, PSMD11, MIEN1, GULP1, ALG14, SMARCC1, VAMP3, STAT3, COA3, SDHB, EIF2S1, TMEM45A, PPP1R3C, PSMC1, RNH1, MDM4, SIGIRR, CEBPD, KIF22, CHST12, UBA2, SPARC, PCCB, CAPG, TSPAN6, POLE4, SNX3, BZW2, PHF6, CILP, LIMCH1, UNC50, UFM1, ATRX, UPF2, C1orf122, SOD3, TNRC6B, INTS6, SMIM14, ABRACL, DNAJC7, SEC63, FOSB, JPT1, ACTN4, MAP1LC3B, AHSA1, PARVB, QKI, GOLPH3, ENSA, EIF4EBP1, TUBB, ROMO1, ALG5, TCEA2, UROD, BIRC5, COMMD3, COMMD1, CCDC107, CD37, TRMT10C, CGGBP1, UBE2D2, LDHB, MYH9, IKBIP, EMC6, ZFP36L2, H1-5, IFI6, STOM, MTCH1, SNORC, RBMS1, PAPOLA, CNN3, PLS3, MXRA8, NNMT, HEXIM1, PLD3, FAM133B, OAF, SAT2, UQCR10, ZMPSTE24, RAD23A, CDC42BPA, NDUFS7, BLOC1S1, ITGB1BP1, SERBP1, UBE2S, ADGRG2, S100A10, TOP1, EIF4A1, IGFBP6, APP, FDPS, ITGB5, CAPZA1, HLTF, PSMG2, LRP1, PDCD10, SKIL, HLA-C, TMEM50B, FIBP, SLC25A39, CD151, RAB6A, ATP5IF1, LAMB2, HAT1, NCOR1, TALDO1, PIGF, CETN3, CDC42SE1, ATP6AP2, LBH, MAP4K5, VAMP2, ANKH, EIF6, SETD7, OSTF1, PDGFC, EIF2S3, PRP4K, ERLEC1, DDOST, EPC1, PLGRKT, TBCB, CRTAC1, RWDD4, SPTBN1, PHIP, FKBP7, LYZ, IER3, FXN, NAA15, SSB, FAM204A, LMAN2, DNAJC3, COX6A1, HOXB2, BPNT2, HMGA1, LRPPRC, MTPN, APLP2, H2AJ, BCAP31, ATP5MK, POLR2K, CLU, ANXA1, SLC39A14, TYMP, PLOD1, CD164, SDC4, NKTR, LGALS1, IFT20, PNISR, HAGH, GSTM3, GABPB1, PLXDC2, PSMF1, BOD1, SLC20A1, CALU, FNIP2, PLEKHA3, MPST, TMEM147, FGF2, MMADHC, YWHAG, PRKCA, HIGD2A, BGN, NFIA, PRELP, VGLL4, C12orf57, ATP5MF, PLCG2, RUVBL2, SYPL1, ITGA10, DNMT1, FAM3C, OSBPL8, MT1X, SYNC, TGFB1, TRIM47, VAMP5, GTF2A2, CLIC4, HSPB1, PCM1, GATA1, GMPS, RRBP1, DAB2, GNAI3, SRM, ZFAND5, EMC10, COL5A2, LSM4, ATM, ATP6AP1, PRDX4, LMO4, SRSF11, GSN, AKR1B1, CTHRC1, PLEKHJ1, EIF4G2, TFDP1, TOMM40, CDO1, NTAN1, SAMD4A, CYSTM1, NOL7, UXS1, NDFIP2, ATP5MC1, GMFG, NHP2, THYN1, CSKMT, LSM2, DKK3, ANAPC5, DDX54, ARPC4, SF3B1, CALR, SUMF2, LLPH, ATP5MG, SOD2, CD69, PRC1, STMP1, ZBTB38, CYCS, SNW1, IQGAP2, ABI1, LAMP2, PSMC4, TNFRSF11B, RALBP1, CTBS, ARL6IP6, PFN1, JMJD1C, EMP2, SLC39A7, TNFSF11, NUDT21, PNKD, CLIC1, XRCC5, TMX4, DPM3, RAB14, DPT, NUCKS1, PRDX1, EIF1B, UROS, S100A9, CREB3L2, TRIAP1, TPD52L1, BLOC1S6, CP, CAVIN1, CD44, G3BP1, KDSR, KPNA2, CFAP97, VBP1, TPX2, NOP10, TUBA1A, MBNL1, CYTL1, PNPLA8, CMC1, TLE4, HIF1A, TPM1, EMC7, DMAC1, FOS, MGP, DCTN6, HBB, RAB11A, HSPE1, INSIG2, NENF, HPF1, AK1, MCUB, COA4, SFT2D2, CIRBP, ZNF593, NDN, ID4, AHSP, ERGIC2, CKS2, FKBP9, RAB34, STIP1, EIF4H, S100A11, DGCR6L, MELTF, JKAMP, DNER, EIF3G, MRTO4, CTSL, MPP1, MMP14, FAU, EMP1, SEC24D, NUDT1, RGS16, GABARAP, TPI1, RNF187, DGUOK, WDR33, FBLN7, PRR13, ATP5PO, FGFR1OP2, RNF130, RAP1B, ATP5MJ, VCAM1, MFSD1, RANBP1, CAST, LGMN, AHNAK, PSMD1, CRIP1, SLPI, DBI, SH3BGRL3, ARPC2, TCP1, ISOC2, TMEM258, TRAPPC2L, COL9A2, CREM, CHMP4B, SEC62, NONO, SRSF9, MBD2, ATP5F1E, SMS, KRT10, SNRPA, TXN2, EBAG9, RECQL, SARAF, COPA, CIMAP1B, PDHA1, CDKN1A, KDELR3, MRPS23, SLC9D1, GSTK1, EIF3M, SRSF2, PDCD6, SRSF6, TMEM263, SH3GLB1, CLDND1, HNRNPK, LUC7L3, S100A16, WSB1, ERP44, HMGN2, NBL1, UBE2T, ANKRD12, MAGOH, IFITM3, COQ10B, ANP32E, MED4, DPY30, MAFB, TOMM20, SULF2, LTBP3, HLA-A, ARF5, PLPP5, CENPW, MARCKSL1, CTNNB1, WDR1, CYB5A, PSMD14, COX5A, ADAM17, SPTSSA, CLTB, MYB, SOX9, TIMP1, TIAM2, FUNDC1, AXL, NEBL, PGRMC2, ERO1A, SLC25A11, ARPC1B, SERP1, BRD7, LGALS3, SMIM1, PFDN2, TUSC3, RNF146, PLP2, SH3BGRL, NINJ1, SON, CHMP5, CHCHD1, ARL2BP, SLC25A3, ATP5F1B, SMC3, BCLAF1, TSPAN3, FKBP2, SMAD2, IFT43, LYPLAL1, PMEPA1, PSMD7, PPP1R2, HLA-DRB1, GOLT1B, MDFI, FYRD1, RAB28, RGS2, ACP1, TMEM98, HEXB, LMNA, YWHAE, VPS51, UXT, EWSR1, NUBP2, EI24, DYNLT1, GDI2, TATDN1, DDX24, GINM1, P4HA2, GLTP, HNRNPM, MAP3K13, NASP, TENT5A, AOPEP, ACAN, ZC3H15, PKIG, ODC1, CFDP1, COL11A2, HSPB2, KLF6, RBM39, PGK1, PIH1D1, SLC29A1, EMG1, TXNL1, COL1A1, RGS10, JOSD2, SEC13, ARHGDIA, HMGN1, CD320, COL15A1, MORF4L1, MYDGF, TPT1, CETN2, MTDH, APOD, CAV1, DDIT4, ANGPTL4, CISD3, TMEM128, PIN1, PDCD5, CDK1, CHLSN, PEBP1, FUS, QSOX1, MLF1, IMP4, C1D, CRLF1, HADH, UBB, YIPF6, PDCD4, SNAPC1, DNAJA2, GLG1, CCNB1, HSD17B12, IFITM1, TMEM14B, P4HA1, EIF2AK1, MAT2A, KIF9, SRPK1, CCNB2, DUSP2, CTSB, H2AZ2, DUSP14, UBC, SELENOK, CHMP2A, PTGS2, H2AX, WAC, DENR, PSMB2, COL6A2, RGCC, COPS8, RBBP4, PTPRC, NDUFC2, MAP2K1, DNAJC15, TFDP2, TVP23B, COX7A2, MGAT4B, REX1BD, VDAC3, SLC39A6, CLSTN1, ADISSP, SRA1, MCM3, EPS8L2, LAMTOR1, FIS1, POLR3GL, TGFBR1, PURA, TMEM47, PRRC2C, UBAC1, SF3B2, CD63, GSTA4, ARGLU1, HNRNPC, CCN1, SPCS1, RTN4, DHRS7, LTAP1, SNX7, C1GALT1C1, NPTN, DECR1, NPC2, RETREG1, BDH2, ESD, MACF1, SELENOH, BBX, ACTL6A, YPEL5, DUSP1, NDRG1, ISG20, SERPINE1, CIB1, GLS, SLC25A6, AP3S1, SMARCE1, PSMD4, HBS1L, NFIB, UBL3, SDHAF3, SLC7A2, APRT, TXNIP, CHI3L1, RTF1, TIMM13, ATP1B1, AKR1C2, SRP72, TMEM9B, EBPL, HNRNPA3, SET, TRPV4, SFT2D1, H1-2, PPP1R12A, EIF4A3, YPEL3, SPAG9, TPBG, SYNPO, SLC38A2, EGLN3, RIF1, MRPS25, SSNA1, HADHB, TAF12, WDR13, CHIC2, TUBB4B, PLIN2, FKBP4, NDUFS8, STK17A, NDUFB10, NDUFA2, SSBP1, BCL6, PID1, TMED7, SRRM1, ATG12, TXN, ACADVL, SARNP, MAGT1, CAPS, PDAP1, FAM162A, PSAP, HP1BP3, OGA, MT1M, TM2D1, HLA-E, TGM2, SMCHD1, STT3A, FGFBP2, ARF4, RSL1D1, DKC1, CLPP, NDUFA6, SERINC1, HNRNPA0, MGST2, UFD1, GGCT, UGDH, NAP1L4, SKP1, CHPT1, DNAJC19, GNAI2, PSME2, NUPR1, DCUN1D5, KLF10, RBPJ, XBP1, DDT, ATP5PB, CEBPB, RAB32, TMEM183A, CMIP, ARRDC3, SVIP, HINT1, EFEMP1, PXYLP1, COL12A1, AIMP1, RARS1, BUD31, FTH1, ZNG1A, COX17, PRPF38B, FAM178B, TMEM141, ITGB8, CUEDC2, PCNA, NSD3, GOLM2, GPBP1, MXRA7, CLEC3A, POLR2E, TMED1, GORASP2, GABARAPL1, PTS, SREK1IP1, HSPA1B, PSMA7, RNASEH2B, UFC1, TSPAN13, SPG21, IVNS1ABP, USP15, NOVA1, CARD19, AQP1, TYMS, IFNGR2, COL6A1, MED30, GUK1, MBD4, TMEM219, VAPA, MBIP, HLA-B, HSPA5, SSU72, SELENOP, TUBA1B, CHCHD2, ERP29, CFAP36, POLR1H, RNMT, SRSF7, MTHFD2, FERMT2, C12orf75, MTIF3, BORCS7, DCTN3, BNIP3, NUCB1, H1-0, PNN
